Gene lists read by software from the paper's tables and supplementary files (Rummagene). Names were converted to human gene symbols, whatever the organism studied; row order is not kept.

Genes (13): TLR4, PLCG1, FADD, LRG1, ADAM8, TLR8, ENTPD1, CANT1, MMP25, BCL2A1, PLAUR, MOSPD2, RHOQ
Column: fpsyt-11-00192.nxml--Gene_symbol
Caption: The gene symbols, full names, and implications of these hub genes are shown in **Table 2**  Implications of the 14 hub genesPLCG1RHOQTLR8TLR4FADDBCL2A1ENTPD1CANT1LRG1MMP25SLCO4CADAM8MOSPD2PLAUR

Paper: PMC7146847
